Paper: PMC9467736
Source: Rummagene, which extracts columns of genes from supplementary tables. Genes are given as human symbols even where the study used another organism, and not in the table's order.

Column: SCI2022-2744789.nxml--Gene
Caption: remarkable effects of laser light when applied for iADSC transdifferentiation purposes to neuronal-like cells. **Table 2**  Genes and transcription factors related to neurogenesis detected through RT-PCR following IT2 NIR-G PBM treatment with their relevant functions, fold change, and P valuesACHEAPOEASCL1BMP4BMP8BCHRM2CXCL1DCXDLL1DRD2GRIN1HEY2HEYLIL3MDKNEUROD1NEUROG1NEUROG2NOGNR2E3NRCAMNTN1TENM1OLIG2PAX3PAX5POU3F3POU4F1S100BSHHSOX2SOX8SOD1TNR
Genes (34): ACHE, APOE, ASCL1, BMP4, BMP8B, CHRM2, CXCL1, DCX, DLL1, DRD2, GRIN1, HEY2, HEYL, IL3, MDK, NEUROD1, NEUROG1, NEUROG2, NOG, NR2E3, NRCAM, NTN1, OLIG2, PAX3, PAX5, POU3F3, POU4F1, S100B, SHH, SOD1, SOX2, SOX8, TENM1, TNR
